Paper: PMC11983817
Gene lists read by software from the paper's tables and supplementary files (Rummagene). Names were converted to human gene symbols, whatever the organism studied; row order is not kept.

Column: 12885_2025_13611_MOESM5_ESM.docx-0-ID
Genes (762): DLAT, POLD4, ARL6, ALYREF, MYH11, SCO1, AP2A1, NDUFA12, MVB12A, RAB3IP, PARP2, G6PC2, ATP6V1H, SEC13, EYA3, PDCD6IP, PCNA, AP1M2, PACS1, GAPDHS, EGR1, SLC37A2, C1QC, SLC25A13, NDUFA3, NLRP4, SUMO1, PPARD, TDP2, SKP1, SYMPK, MAP2K7, CPSF4, POLR2C, IFI27, RAP1B, C1QA, NDUFB10, NUP155, XRCC5, POLD3, UBE2I, MYL9, NFKB1, TXK, UBA52, GPI, COX7A2L, STAT1, LDHAL6A, COX6B1, CD81, PDHX, CD247, SLC16A1, C5AR2, PAXIP1, VTA1, RCC1, VPS37D, RNF168, ADAR, NELFE, PSMA6, RFC2, CHMP4A, SYK, ERCC2, ABL1, NFATC3, ERCC4, OASL, GTF2H5, RNF103-CHMP3, PSMB11, SLBP, RANBP2, CD4, IFIT3, POLR2K, CCT3, C1R, IRF2, POLR2B, ETFDH, VPS4B, BTK, NDUFS4, ABCE1, ETFB, C5AR1, TMEM126B, KRAS, FOS, IFITM1, RIPK3, CR1, BBS12, USP18, NBN, RAN, MX2, MAPK3, PROS1, RTEL1, CHMP4C, PGK1, MAPK9, POM121, ARHGEF11, IRF5, SLX1B, RSAD2, BSG, CHMP5, LCP2, KDM4B, RFC3, NDUFB1, TPI1, PGAM1, CHMP2B, NDUFB6, RAD1, TAF9B, CCR5, PSMB2, CXCR4, CYC1, MAP2K2, CDK9, GTF2F2, RAD51C, FEN1, SOCS3, CCNT2, C4BPB, CPSF2, VPS37A, C3, UBE2V2, BTRC, ATR, CHMP7, VPS37B, IFNA16, DLD, IFIT5, C8B, COX5B, GOT1, TAF13, NDUFA13, MDH2, PSMB4, NUP62, IL17RD, HLA-C, CPSF1, CR2, PSMD12, MYD88, NFATC1, CFHR4, CPSF3, TTC8, POLR2G, RFC5, NUP214, C8A, UQCR10, NDUFB9, CCNK, POLR2J, NDUFAF7, PSMB9, LAT, GAPDH, STAT2, CD19, COX6A1, RANBP1, PPP4R2, EXO1, CFH, MUS81, NUP43, IRF9, EYA4, IFI35, PSMA2, BBS1, CDK7, MNAT1, CD28, NDUFAF3, BST2, KDM4A, CFI, NFKBIA, FN1, IFITM3, PSMD13, MAPK10, PSMC3, NUP37, NDUFAF5, TAF1L, NDUFA7, MAP2K4, NUP205, IRF6, COX7C, IRF4, UBB, MAP2K1, HAGH, ECSIT, AP1S2, MYL12A, NUP93, EME2, NDUFS1, IFNB1, TICAM1, PDHA1, TAF9, GBP2, C4BPA, COX11, LIG1, PPP5C, CALM1, NDUFA2, GEN1, CDK2, RXRA, PRKDC, BBS5, UCP2, CCNH, GTF2H1, RHOB, MX1, TAF4B, SLC16A3, IRF1, SLC25A1, BBS9, UCP3, VAV3, TOPBP1, SUPT4H1, CCNA1, NDUFB11, SSRP1, IKBKG, UQCRC2, NDUFC1, IFNA4, XAF1, SDHA, LIMK2, TAF11, TPR, C8G, PDK2, VCL, PSMA4, PSMD5, COX19, GTF2H3, NDUFV3, IFNAR2, SOS1, ATM, UIMC1, VAV1, SHC1, MYL12B, ALDOA, B2M, CHEK1, COQ10A, XPO1, NDUFAB1, RRAS, FGB, NPM1, TAF15, SERPING1, IFNA2, AP2B1, NDUFB8, HLA-G, C5, PSME2, TACO1, RAD51B, ARHGEF12, G6PC3, IFIT2, MCHR1, MET, POLD2, LDHAL6B, POLK, NDUFC2, KSR1, AP1G1, NHEJ1, RIF1, POLR2E, LAMTOR3, SLC16A8, CALM3, RIPK1, LDHA, SLC25A12, NUP133, PDHA2, PSMB10, WDR83, POLR2F, CCT5, POLR2D, SLC37A1, NUP160, HLA-A, NFKBIB, IFNA21, SIRT6, PLCG2, NDC1, CCNT1, BRCC3, IFNA13, PALB2, RHOA, AHCYL1, NUP153, RAF1, KPNB1, PSMB5, VTN, LDHB, IQGAP1, PSMD7, SMARCA5, ARRB2, PPP3R1, CCT4, GTF2A2, LIG4, DNA2, SLC25A27, PSME4, ENO3, IFNA14, IFNA6, IP6K2, ITPR1, RND1, PPIA, CCNA2, MARK3, PSMD3, SLC25A11, RHOC, RELA, SEMA4D, RNF4, ELMO1, COX6C, IFIT1, RHNO1, GTF2H4, BBS4, PDK4, COQ10B, CTDP1, BANF1, RMI2, ITK, RBBP8, UBE2N, COX16, POLE4, CFHR2, NRAS, NDUFB2, NCBP2, NCBP1, CHUK, POLE2, OAS2, CD55, VAV2, LYN, GTF2E2, CPN2, CCT2, FGG, ARHGAP35, UQCRH, PSME3, COX8A, ALDOB, UCP1, NDUFA6, ELANE, PSMD6, COX7B, NDUFA5, UQCRQ, GOT2, TSG101, LAMTOR2, MYH10, PAK2, COXFA4, IFNA5, ISG20, PSMC1, VDAC1, NUP35, NDUFB4, TCEA1, RANGAP1, XRCC6, TAF7, VPS37C, RAP1A, BBS10, TLR3, MPC1, PDK3, SDHD, ITGB3, CCT8, PPP3CA, NUP50, PTPN11, COX20, POLL, CFB, GTF2A1, PSMC6, ISG15, NELFB, POLH, FBP1, C1QB, TLN1, AP2S1, NDUFAF6, IFNAR1, NUP188, RAD50, AAAS, RAC1, PSMD14, JUN, UQCRC1, NKIRAS2, NDUFV1, POLE3, MYH14, MYL6, TAF4, RNF8, POLM, PDPR, CD59, XRCC3, TBP, PSMA5, CSK, MKKS, ROCK1, RPS27A, ACAD9, PLCG1, PSMB7, TAF12, APBB1, POLE, HLA-E, HERC2, BBIP1, COA1, PCK1, RPA2, MDH1, RMI1, NDUFS3, NUP54, PSMB6, TIPIN, ENO1, ARF1, NUP85, C6, EYA1, TAF7L, GTF2F1, FBP2, EME1, PSMD8, LRPPRC, NDUFAF4, SRC, NUP107, SOCS1, ERCC3, VPS28, UBAP1, NDUFA11, TRAP1, BABAM1, ALDOC, TP53, NDUFAF2, XRCC4, CHMP3, NDUFB3, YWHAB, LDHC, COX4I1, NDUFB5, DOCK2, COX18, CYCS, KSR2, BLM, POLR2I, PSMC2, UQCRB, IFNA7, MPC2, ELL, UQCRFS1, RAE1, RPA1, PARP1, LIG3, XRCC2, NDUFB7, CLU, SLC37A4, TAF10, FGA, NDUFA8, PPP3CB, BBS7, COX5A, NDUFS7, SSTR3, ME1, IFNA1, PIAS4, NUP88, CPN1, PSMD9, EIF4E, RPA3, AP2M1, POLQ, NDUFAF1, TIMELESS, AP1S3, CD46, UBC, NFATC2, NUP58, LIMK1, PSMB3, AP1S1, SEH1L, IFITM2, GRB2, CNKSR2, CHMP2A, JAK1, CPB2, PCK2, POLD1, NDUFS6, CD8B, ARRB1, RNGTT, PSMA8, ITGA2B, LZTFL1, PSMD10, PSMD11, POLR2A, KAT5, KPNA2, NDUFV2, BRCA1, VPS4A, CHMP6, CFHR1, DTX4, MVB12B, ITPR3, PTPN6, C9, PDK1, BAZ1B, C3AR1, TAF2, NXF1, SDHB, PSMA1, OAS3, F2, NDUFS8, TOP3A, WDR33, NDUFA10, PSME1, RAD17, FIP1L1, PSMA7, NKIRAS1, PSMB1, TYK2, IFNA8, TAF6, GTF2H2, SLX1A, TAF1, RAD51, PSIP1, SAMHD1, IFNA17, DHX9, MAPK8, TAF3, SLX4, BAP1, MAP3K1, POLR2H, PGK2, TAF5, CUL5, RAD51AP1, PAK1, UQCR11, ZBP1, SURF1, NUP210, PSMB8, CNKSR1, RFC4, IRF7, ROCK2, KPNA1, ITPR2, NDUFS2, TCP1, CFHR5, IRF8, NDUFA1, HMGA1, PSMD1, POLR2L, NUP98, C1S, COX14, PPP4C, UBXN1, RAD9B, ETFA, SUPT16H, MYH9, NEDD4L, HUS1, GRAP2, PSMA3, SLC25A10, IFI6, MAPK1, BRIP1, PSMC4, BRAF, PLXNB1, APOBEC3G, ARAF, RBX1, SUMO2, LCK, PSMD4, C2, SPIDR, SCO2, SUPT5H, NELFCD, PC, BARD1, HRAS, PSMC5, HLA-F, WRN, GTF2E1, TIMMDC1, CHEK2, PSMF1, RAD52, IRF3, C7, AP1M1, PDP2, OAS1, SLC25A14, CFHR3, IFNA10, RAD9A, XRCC1, IKBKB, PDHB, C4B, NDUFA9, MDC1, ERBB2, ENO2, RNMT, PTPN1, CALM2, BBS2, RFC1, PEBP1, BRCA2, RNASEL, CHMP4B, NDUFS5, SDHC, ERCC1, APBB1IP, NELFA, PSMD2, ATRIP, TDP1, VWF, DCLRE1C, TBK1, AP1B1, GTF2B, SMO, AP2A2, EYA2, TEC, HLA-B, CLSPN, C4A, PDP1, NFKB2, RAD51D, TMEM186, TP53BP1
